Paper: PMC4893159 (part 1 of 4)
Source: Rummagene, which extracts columns of genes from supplementary tables. Genes are given as human symbols even where the study used another organism, and not in the table's order.

Column: mmc2.xlsx-Table_S1-gene_name
Caption: Excitingly, several other interesting interactions were detected (Figure 2A; **Table S1**)  Table S1. CSB Proteomics, Related to Figure 2
Genes (1471): AARS2 AASS ABCE1 ABCF2 ACAA2 ACAD11 ACAD9 ACADM ACADSB ACADVL ACAP2 ACAT1 ACIN1 ACLY ACO2 ACOT9 ACSL3 ACSL4 ACSS1 ACTG1 ACTL6A ACTN1 ACTN4 ACTR1A ACTR2 ACTR3 ACTR6 ADAR ADD1 ADD3 ADNP AFG2A AFG3L2 AGL AGO2 AGPS AHCY AHNAK AIFM1 AK2 AKAP8 AKAP8L ALDH18A1 ALDH1B1 ALDH1L1 ALDH1L2 ALDH2 ALDH3A2 ALDH4A1 ALDH5A1 ALDH6A1 ALDH7A1 ALDOA ALG13 ALYREF ANAPC1 ANAPC10 ANAPC2 ANAPC4 ANAPC5 ANAPC7 ANKFY1 ANKRD28 ANKRD52 ANXA2 ANXA5 ANXA6 AP1B1 AP2A1 AP2A2 AP2B1 AP2M1 AP2S1 API5 APMAP APOBEC3C AQR ARCN1 ARHGAP42 ARHGEF2 ARID1A ARID1B ARID2 ARID4B ARIH1 ARK2N ARL2 ARPC2 ARRB2 ASCC1 ASCC2 ASCC3 ASH2L ASNSD1 ASPH ATG13 ATP1A1 ATP1B3 ATP2A2 ATP5F1A ATP5F1B ATP5F1C AZGP1 BABAM2 BACC1 BAZ1A BBX BCKDHB BCL11A BCL11B BCLAF1 BCOR BEND3 BEND7 BLM BMS1 BNC2 BOP1 BPTF BRD1 BRD4 BRD7 BRIX1 BRMS1L BSG BTN1A1 BUB3 BUD31 BYSL C1QBP CACYBP CADM1 CALU CAMSAP3 CAND1 CANX CAPN2 CAPRIN1 CAPZA1 CAPZA2 CAPZB CASK CAVIN1 CBX1 CBX3 CBX5 CCAR1 CCAR2 CCDC88B CCDC88C CCNB1 CCNK CCT2 CCT3 CCT4 CCT5 CCT6A CCT7 CCT8 CD2AP CDC16 CDC23 CDC27 CDC45 CDC5L CDC73 CDK1 CDK11A CDK9 CDKN2A CDYL CENPB CENPV CFAP20DC CFL1 CFL2 CHAF1A CHAF1B CHAMP1 CHCHD1 CHD1 CHD1L CHD3 CHD4 CHD8 CHERP CHRAC1 CHTF18 CHTOP CIRBP CIZ1 CKAP5 CKB CLASP2 CLNS1A CLP1 CLPB CLPX CLSPN CLTA CLTC CMAS CMBL CMTR1 CNBP CNNM2 CNOT1 CNP COPA COPB1 COPB2 COPE COPG1 COPRS COPS2 COPS4 COPS5 COPZ1 COQ8A COQ8B CORO1C CPNE1 CPNE3 CPOX CPSF1 CPSF2 CPSF3 CPSF4 CPSF6 CPSF7 CPVL CREB1 CRNKL1 CROCC CS CSDE1 CSE1L CSNK1A1 CSNK2A1 CSNK2A2 CST3 CSTF3 CTBP1 CTBP2 CTCF CTNNA1 CTNNBL1 CTNND1 CTPS1 CTR9 CUL1 CUL2 CUL3 CUL4A CUL4B CUL7 CUX1 CXXC1 CYFIP2 DAP3 DARS1 DARS2 DAZAP1 DBN1 DBT DCAF1 DCAF7 DCD DCLRE1A DCTN1 DDA1 DDB1 DDB2 DDOST DDX1 DDX10 DDX17 DDX20 DDX21 DDX23 DDX24 DDX27 DDX39A DDX41 DDX42 DDX46 DDX47 DDX5 DDX50 DDX56 DDX6 DEK DHX15 DHX30 DHX33 DHX36 DHX40 DHX8 DHX9 DIDO1 DLAT DLD DLST DMAP1 DNAH5 DNAJA1 DNAJA2 DNAJA3 DNAJB11 DNAJC10 DNAJC7 DNAJC8 DNM2 DNMT1 DPF2 DSP DST DYNLL1 E2F6 E2F7 EARS2 ECH1 ECHS1 ECI1 EEF1A1 EEF1B2 EEF1D EEF1G EEF2 EFTUD2 EIF2AK2 EIF2S2 EIF3A EIF3B EIF3D EIF3E EIF3F EIF3G EIF3H EIF3I EIF3J EIF3K EIF3L EIF3M EIF4A3 EIF4B EIF4G1 EIF4G2 ELAC2 ELAVL1 ELOA ELOB ELOF1 ELP1 ENO1 EP400 EPB41 EPB41L3 EPRS1 ERAL1 ERCC2 ERCC3 ERCC6 ERCC6L ERCC8 ERH ERP44 ERVMER34-1 ESYT1 ETF1 ETFA ETFB EWSR1 EXOC2 EXOC3 EXOC4 EXOSC10 EXOSC2 EXOSC3 EXOSC4 EXOSC7 EXOSC9 FAAP100 FAM120A FAM169A FANCA FANCD2 FANCG FANCI FARP1 FARSB FASN FASTKD4 FASTKD5 FAU FBL FBXL22 FBXW8 FDFT1 FECH FEM1B FEN1 FER FHL1 FIP1L1 FKBP8 FLNA FLNB FLNC FMC1-LUC7L2 FOXK1 FOXK2 FUBP1 FUBP3 FUS G3BP1 GADD45GIP1 GANAB GAPDH GAS6 GATAD2A GATD3 GCAT GCN1 GDI2 GEMIN4 GEMIN5 GFM1 GFM2 GGH GLDC GLG1 GLRX5 GLS GLYR1 GMPS GNAS GNL3 GOT2 GPS1 GRB2 GRPEL1 GRSF1 GRWD1 GSR GTF2B GTF2H1 GTF3C1 GTF3C2 GTF3C3 GTF3C4 GTF3C5 GTPBP1 GTPBP10 GTPBP4 GZF1 H1-10 H2AC21 HADH HADHA HADHB HCFC1 HDAC1 HDAC2 HDHD5 HDLBP HEATR1 HELLS HIC2 HK1 HLTF HMG20A HMGB1 HMGB2 HNRNPA0 HNRNPA2B1 HNRNPA3 HNRNPAB HNRNPC HNRNPCL1 HNRNPD HNRNPDL HNRNPF HNRNPH1 HNRNPH2 HNRNPH3 HNRNPK HNRNPL HNRNPLL HNRNPM HNRNPR HNRNPU HNRNPUL1 HSD17B10 HSD17B12 HSD17B4 HSF1 HSP90AA1 HSP90AB1 HSP90B1 HSPA4 HSPA4L HSPA5 HSPA6 HSPA8 HSPA9 HSPBP1 HSPD1 HSPE1 HSPH1 HTATSF1 HTRA2 IARS1 IARS2 IBA57 IDH2 IDH3A IDH3B IDH3G IGF2BP1 IGF2BP2 IGF2BP3 IK ILF2 ILF3 ILKAP IMPDH1 IMPDH2 INTS1 INTS10 INTS11 INTS12 INTS13 INTS14 INTS15 INTS2 INTS4 INTS5 INTS6 INTS6L INTS7 INTS8 INTS9 IPO4 IPO7 IQGAP1 IQGAP2 IRS4 ISL2 IVNS1ABP IWS1 JAK1 JAKMIP3 JUN JUP KARS1 KATNAL2 KCTD12 KCTD17 KCTD2 KCTD5 KDM1A KHDRBS1 KHDRBS3 KHSRP KIF11 KIF20A KIF22 KIF2A KLHL12 KPNA1 KPNA2 KPNA3 KPNA4 KPNB1 KPRP KRI1 L3MBTL2 L3MBTL3 LAMA2 LANCL1 LARP7 LARS1 LARS2 LAS1L LDHA LDHB LENG8 LEO1 LETM1 LGALS3 LGALS3BP LIG3 LIMA1 LLGL1 LMNA LMNB1 LONP1 LRPPRC LRRC47 LRRC59 LRWD1 LUC7L LUC7L3 LYZ MACROH2A1 MAP1B MAPK6 MASTL MAT2A MATN4 MATR3 MAU2 MAX MAZ MBD2 MBD3 MCAT MCCC2 MCM10 MCM2 MCM3 MCM4 MCM5 MCM6 MCM7 MCTS1 MDH2 MDN1 ME2 MECP2 MED14 MED16 MED17 MED23 MED24 MEN1 METTL17 METTL4 MGA MGMT MIER1 MIF MIPEP MKI67 MLH1 MMAB MMS22L MNAT1 MOB2 MOGS MORC2 MORF4L1 MORF4L2 MOV10 MPST MRE11 MRM3 MRPL1 MRPL10 MRPL11 MRPL13 MRPL14 MRPL15 MRPL16 MRPL17 MRPL18 MRPL19 MRPL2 MRPL20 MRPL21 MRPL22 MRPL23 MRPL24 MRPL28 MRPL3 MRPL37 MRPL38 MRPL39 MRPL4 MRPL41 MRPL43 MRPL44 MRPL46 MRPL47 MRPL48 MRPL49 MRPL50 MRPL53 MRPL55 MRPL57 MRPL58 MRPL9 MRPS10 MRPS11 MRPS12 MRPS14 MRPS15 MRPS16 MRPS18A MRPS18C MRPS2 MRPS22 MRPS23 MRPS24 MRPS25 MRPS26 MRPS27 MRPS30 MRPS31 MRPS33 MRPS34 MRPS35 MRPS5 MRPS6 MRPS7 MRPS9 MSH2 MSH3 MSH6 MTA1 MTA2 MTA3 MTERF3 MTHFD1 MTHFD1L MTHFD2 MTIF2 MTMR14 MTPAP MTREX MYBBP1A MYC MYCBP MYEF2 MYF6 MYH10 MYH14 MYH9 MYO1B MYO1C MYO1D MYO6 NACA NADK2 NAP1L1 NBN NCBP1 NCBP2 NCBP3 NCKAP1 NCOA5 NDUFA10 NDUFA5 NDUFS1 NDUFS2 NDUFS3 NDUFS7 NELFA NELFB NELFCD NFE2L1 NFIB NFIL3 NFS1 NIPBL NIPSNAP1 NIPSNAP2 NKRF NOA1 NOC2L NOL11 NOL9 NOLC1 NONO NOP14 NOP2 NPM1 NPM3 NR2F1 NR2F2 NR2F6 NSA2 NSDHL NSF NSUN2 NSUN4 NT5DC2 NTPCR NUBPL NUCLEOLIN NUDT16L1 NUDT19 NUDT21 NUMA1 NUP155 NVL OAT OBSL1 OGDH OGT OPA1 OR4K13 ORC2 ORC3 ORC4 ORC5 OSBPL8 OTUD4 OXCT1 P3H1 P4HB PA2G4 PABPC4 PABPN1 PAF1 PAICS PARN PARP1 PATZ1 PAXX PBRM1 PCBP1 PCF11 PCGF5 PCGF6 PCID2 PCK2 PCMT1 PCNA PCNP PDCD2L PDCD6 PDGFA PDHA1 PDHA2 PDHB PDHX PDIA3 PDIA6 PDK1 PDK3 PDS5A PDS5B PEF1 PELO PELP1 PFKFB3 PFKP PFN1 PHB1 PHB2 PHF14 PHF3 PHF5A PHF6 PHF8 PHGDH PI4KA PIN1 PIP4K2A PIP5K1A PITRM1 PKM PLD3 PLEC PLK1 PLOD1 PLRG1 PML PMPCA PMPCB PNMA2 PNN PNPO PNPT1 POGZ POLE POLE3 POLG POLQ POLR1A POLR1B POLR1C POLR2A POLR2B POLR2C POLR2D POLR2E POLR2G POLR2H POLR2L POLRMT PPA2 PPHLN1 PPIA PPIB PPIH PPIL4 PPM1A PPM1B PPM1G PPP1CA PPP1CB PPP1CC PPP1R8 PPP2R1A PPP2R1B PPP6C PPP6R1 PPP6R2 PPP6R3 PPWD1 PRC1 PRDX1 PRDX2 PRDX3 PRDX4 PRDX5 PRDX6 PRKACB PRKAR2A PRKDC PRMT1 PRMT5 PRP4K PRPF19 PRPF3 PRPF31 PRPF38B PRPF4 PRPF40A PRPF6 PRPF8 PRPSAP2 PRSS3 PSIP1 PSMA3 PSMA4 PSMA5 PSMA6 PSMB1 PSMB2 PSMB4 PSMB5 PSMB6 PSMC1 PSMC2 PSMC3 PSMC5 PSMC6 PSMD1 PSMD11 PSMD13 PSMD14 PSMD2 PSMD3 PSMD4 PSMD6 PSMD7 PSMD8 PSME3 PSPC1 PTBP1 PTBP2 PTBP3 PTCD3 PTGES3 PTPN1 PTPRR PTS PUF60 PURA PUSL1 PWP1 PWP2 PWWP2A PYCR1 PYCR2 QPCT RAB7A RACK1 RAD18 RAD21 RAD50 RAE1 RALY RAN RANBP9 RANGAP1 RARS1 RB1 RB1CC1 RBBP4 RBBP5 RBBP7 RBFA RBM10 RBM12B RBM14 RBM14-RBM4 RBM15 RBM17 RBM22 RBM25 RBM28 RBM3 RBM39 RBM42 RBM45 RBM5 RBM6 RBM8A RBMX RBMXL1 RBPJ RCC1 RCC2 RCL1 RCN2 RCOR1 RCOR3 RECQL RECQL5 REST RFC1 RFC2 RFC3 RFC4 RFC5 RIF1 RIOK1 RNF2 RNF20 RNF40 RNGTT RNH1 RNMT RNPS1 ROCK1 RPA1 RPL10 RPL10A RPL11 RPL12 RPL13 RPL13A RPL14 RPL17 RPL18 RPL18A RPL19 RPL22 RPL23 RPL23A RPL24 RPL27 RPL27A RPL29 RPL3 RPL30 RPL31 RPL34 RPL35 RPL36 RPL37A RPL38 RPL39 RPL4 RPL5 RPL6 RPL7 RPL7A RPL8 RPL9 RPLP0 RPLP1 RPN1 RPRD1A RPRD1B RPRD2 RPS10 RPS11 RPS12 RPS13 RPS14 RPS15 RPS16 RPS17 RPS19 RPS2 RPS20 RPS21 RPS23 RPS24 RPS25 RPS26 RPS27 RPS27L RPS28 RPS3 RPS3A RPS4X RPS5 RPS6 RPS7 RPS8 RPS9 RPSA RRM1 RRP12 RRP1B RSF1 RSU1 RTCA RTCB RTF1 RTN4 RTRAF RUVBL1 RUVBL2 S100A8 SAFB SAFB2 SAGE1 SALL1 SAMD1 SAP130 SAP30 SARS2 SART1 SATB1 SATB2 SCAF1 SCAF11 SCAF4 SCAF8 SCFD1 SCIN SCML2 SCO2 SCRIB SCYL2 SDHA SDHB SEC13 SERPINB12 SERPINH1 SET SETD1A SETD2 SF1 SF3A1 SF3A2 SF3A3 SF3B1 SF3B2 SF3B3 SF3B4 SF3B5 SFPQ SFSWAP SGPL1 SHMT2 SHPRH SHROOM3 SIGMAR1 SIN3A SINHCAF SKI SKIC8 SKP1 SLAIN2 SLC1A5 SLC25A3 SLC25A5 SLC3A2 SLC4A1AP SLFN11 SLIRP SLTM SMAD4 SMARCA1 SMARCA2 SMARCA4 SMARCA5 SMARCAD1 SMARCB1 SMARCC1 SMARCC2 SMARCD1 SMARCD2 SMARCE1 SMC1A SMC1B SMC2 SMC3 SMC4 SMC5 SMC6 SMCHD1 SMIM19 SMNDC1 SMO SMU1 SND1 SNRNP200 SNRNP40 SNRNP70 SNRPA SNRPA1 SNRPB2 SNRPC SNRPD1 SNRPD2 SNRPD3 SNRPE SNRPF SNRPG SNU13 SNW1 SNX9 SOD2 SON SPIN1 SPINDOC SPTAN1 SPTBN1 SRBD1 SRCAP SRP14 SRP68 SRP72 SRP9 SRPK1 SRPRA SRRM2 SRRT SRSF1 SRSF11 SRSF2 SRSF3 SRSF4 SRSF5 SRSF6 SRSF7 SRSF9 SS18 SSB SSR4 SSRP1 STAG2 STAT6 STAU1 STK38 STK38L STRAP STRBP SUB1 SUCLA2 SUDS3 SUGP1 SUGP2 SUMO1 SUN2 SUPT16H SUPT4H1 SUPT5H SUPT6H SUPV3L1 SUZ12 SVIL SYCP1 SYMPK SYNCRIP TAF4 TAF5 TAF6 TARBP1 TARDBP TARS2 TASOR2 TBL3 TCAF1 TCEA1 TCERG1 TCOF1 TCP1 TDRD3 TERF2 TERF2IP TEX10 TFAM TFB1M TFCP2 TFDP1 TFG TFIP11 THNSL1 THOC1 THOC2 THOC3 THOC5 THOC6 THRAP3 TIAL1 TIMELESS TIMM13 TIMM44 TIMM50 TLK2 TMEM109 TMLHE TMOD3 TMPO TMX1 TNPO1 TOE1 TONSL TOP1 TOP3A TOX4 TP53 TP53BP1 TPI1 TPM3 TPP2 TPR TPX2 TRA2A TRA2B TRAP1 TRIM21 TRIM24 TRIM28 TRIM33 TRIM4 TRIR TRMT10C TRMT1L TRPS1 TRRAP TSFM TSLIG3A TSLIG3B TSPYL1 TSPYL2 TST TTC7B TTN TUBAL3 TUFM TXN TXNDC5 U2AF1 U2AF2 U2SURP UBA1 UBE4A UBP1 UBQLN1 UBQLN4 UBR5 UCHL5 UGGT1 UPF1 UQCRFS1 USP10 USP11 USP15 USP39 USP48 USP7 UTP25 UTS2 UVSSA VARS2 VCP VDAC1 VDAC2 VDAC3 VEZF1 VIM VIRMA VPS13D VPS35 VRK1 VWA8 WAPL WARS1 WBP11 WDHD1 WDR11 WDR18 WDR26 WDR3 WDR33 WDR36 WDR5 WDR77 WDR82 WIZ WRNIP1 XAB2 XPO1 XRCC1 XRCC5 XRCC6 XRN2 YARS2 YBX1 YEATS4 YTHDC1 YTHDC2 YWHAB YWHAE YWHAG YWHAH YWHAQ YWHAZ YY1 ZBED4 ZBED5 ZBTB10 ZBTB2 ZBTB24 ZBTB33 ZBTB39 ZBTB43 ZBTB48 ZBTB7A ZBTB7B ZC3H11A ZC3H18 ZC3H4 ZC3HAV1 ZCCHC8 ZDBF2 ZEB2 ZFP64 ZFR ZHX1 ZHX2 ZKSCAN8 ZMYM2 ZMYM3 ZMYM4 ZMYND8 ZNF148 ZNF207 ZNF281 ZNF296 ZNF326 ZNF346 ZNF423 ZNF512B ZNF521 ZNF555 ZNF592 ZNF629 ZNF638 ZNF639 ZNF655 ZNF687 ZNF711 ZNF740 ZNF768 ZNF780A ZRANB2 ZW10 ZYX

Column: mmc2.xlsx-Table_S1-Gene_names
Caption: Excitingly, several other interesting interactions were detected (Figure 2A; **Table S1**)  Table S1. CSB Proteomics, Related to Figure 2
Genes (1305): AARS2 AASS ABCE1 ABCF1 ABCF2 ABO ACAA2 ACAD11 ACAD9 ACADSB ACADVL ACAP2 ACAT1 ACO2 ACOT9 ACSL3 ACTG1 ACTN1 ACTN4 ACTR1A ACTR2 ACTR3 ACTR6 ADAR ADD3 ADNP AFG2A AFG3L2 AGL AGO2 AGPS AHCY AHNAK AIFM1 AK2 AKAP8L ALDH18A1 ALDH1B1 ALDH1L1 ALDH1L2 ALDH2 ALDH4A1 ALDH5A1 ALDH7A1 ALDOA ALG13 ALYREF ANAPC1 ANAPC2 ANAPC4 ANAPC5 ANAPC7 ANKRD28 ANKRD52 ANXA5 ANXA6 AP1B1 AP2A1 AP2A2 AP2M1 AP2S1 API5 APOBEC3C AQR ARHGAP42 ARHGEF2 ARID2 ARID4B ARIH1 ARK2N ARPC2 ARRB2 ASCC1 ASCC3 ASH2L ASNSD1 ASPH ATG13 ATP1A1 ATP1B3 ATP2A2 ATP5F1A ATP5F1B ATP5F1C AZGP1 BABAM2 BAZ1A BBX BCKDHA BCKDHB BCL11A BCL11B BCLAF1 BEND3 BEND7 BLM BMS1 BOLA2 BPTF BRD4 BRD7 BRMS1L BTN1A1 BUB3 BUD31 BYSL C1QBP CACYBP CADM1 CALU CAND1 CANX CAPN2 CAPRIN1 CAPZA1 CAPZA2 CAPZB CASK CAVIN1 CBX1 CBX3 CBX5 CCAR1 CCAR2 CCDC88C CCNK CCT2 CCT3 CCT4 CCT5 CCT6A CCT7 CCT8 CD2AP CDC16 CDC23 CDC27 CDC45 CDC5L CDC73 CDK9 CDKN2A CDYL CENPB CENPV CFAP20DC CFL1 CFL2 CHAF1A CHAF1B CHAMP1 CHCHD1 CHD1 CHD1L CHD3 CHD4 CHD8 CHERP CHRAC1 CHTF18 CHTOP CIRBP CIZ1 CKAP5 CKB CLASP2 CLNS1A CLP1 CLPB CLSPN CLTA CLTC CMAS CMBL CMTR1 CNNM2 CNOT1 CNP COPA COPB1 COPB2 COPE COPG2 COPS2 COPS4 COPZ1 COQ8B CORO1C CPNE1 CPNE3 CPOX CPSF1 CPSF2 CPSF3 CPSF4 CPSF6 CPSF7 CPVL CREB1 CROCC CS CSNK1A1 CSNK2A2 CSNK2B CST3 CSTF3 CTBP1 CTBP2 CTCF CTNNA1 CTNNBL1 CTPS1 CTR9 CTSD CUL1 CUL2 CUL3 CUL4A CUL4B CUL7 CUX1 CXXC1 DAP3 DARS2 DAXX DBN1 DBT DCAF1 DCAF7 DCAF8 DCD DCLRE1A DDA1 DDB1 DDB2 DDOST DDX1 DDX10 DDX17 DDX20 DDX21 DDX23 DDX24 DDX27 DDX41 DDX42 DDX46 DDX56 DDX6 DEK DHX15 DHX16 DHX30 DHX33 DHX36 DHX40 DHX8 DHX9 DIDO1 DLAT DLD DMAP1 DNAH5 DNAJA2 DNAJA3 DNAJB11 DNAJC10 DNAJC7 DNAJC8 DNM2 DNMT1 DPF2 DST E2F6 E2F7 ECH1 ECHS1 EEF1D EEF1G EEF2 EHMT2 EIF2AK2 EIF2S2 EIF3A EIF3D EIF3F EIF3I EIF3J EIF3K EIF3M EIF4A3 EIF4B ELAC2 ELAVL1 ELOA ELOB ELOF1 EMG1 ENO1 EP400 EPB41 EPB41L3 EPRS1 ERAL1 ERCC2 ERCC3 ERCC6 ERCC6L ERCC8 ERH ERP44 ERVMER34-1 ESYT1 ETF1 ETFA ETFB EWSR1 EXOC2 EXOC4 EXOSC10 EXOSC2 EXOSC4 EXOSC7 EXOSC9 FAAP100 FAM120A FAM169A FANCA FANCD2 FANCG FANCI FARP1 FASN FASTKD4 FASTKD5 FAU FBL FBLL1 FBXL22 FBXW8 FDFT1 FEM1B FEN1 FER FHL1 FIP1L1 FKBP8 FLNC FOXK1 FOXK2 FUBP1 FUBP3 FUS GADD45GIP1 GANAB GAPDH GAS6 GATAD2A GATAD2B GATD3 GCAT GDI2 GEMIN4 GEMIN5 GFM1 GFM2 GGH GLDC GLG1 GLRX5 GMPS GNL3 GOT2 GPS1 GRB2 GRPEL1 GRSF1 GSR GTF2B GTF2H1 GTF2H4 GTF2I GTF3C2 GTF3C3 GTF3C4 GTF3C5 GTPBP1 GTPBP10 GTPBP4 GZF1 H1-10 H2AC21 H3-7 HADH HADHA HADHB HBA1 HCFC1 HDAC1 HDAC2 HDGFL2 HDHD5 HDLBP HEATR1 HELLS HIC2 HIRA HK1 HLTF HMG20A HMGB2 HNRNPA0 HNRNPA1 HNRNPA2B1 HNRNPA3 HNRNPAB HNRNPD HNRNPDL HNRNPF HNRNPH2 HNRNPH3 HNRNPL HNRNPLL HNRNPU HNRNPUL1 HSD17B12 HSD17B4 HSF1 HSP90AA1 HSP90AB1 HSPA4L HSPA5 HSPA8 HSPA9 HSPBP1 HSPD1 HSPH1 HTATSF1 HTRA2 IARS2 IBA57 IDH2 IDH3A IDH3B IGF2BP1 IGF2BP2 IGF2BP3 IGL ILF2 ILF3 IMPDH2 INTS10 INTS11 INTS12 INTS14 INTS15 INTS2 INTS3 INTS4 INTS5 INTS6 INTS6L INTS7 INTS8 INTS9 IPO4 IPO7 IQGAP1 IQGAP2 IRS4 ISL2 IVNS1ABP IWS1 JAK1 JAKMIP3 JUN JUP KARS1 KATNAL2 KCTD12 KCTD17 KCTD2 KCTD5 KDM1A KHDRBS1 KHDRBS3 KHSRP KIF11 KIF20A KIF22 KIF2A KLHL12 KPNA1 KPNA2 KPNA3 KPNA4 KPNB1 KPRP KRI1 L3MBTL2 L3MBTL3 LAMA2 LANCL1 LARP7 LARS2 LAS1L LDHA LDHB LENG8 LEO1 LETM1 LGALS3 LGALS3BP LIG3 LIMA1 LLGL1 LMNA LMNB1 LONP1 LRPPRC LRRC47 LRRC59 LRWD1 LSM14A LSM2 LUC7L LUC7L2 LYZ MACROH2A1 MAPK6 MASTL MAT2A MATN4 MATR3 MAU2 MAX MAZ MBD3 MCAT MCCC2 MCM10 MCM2 MCM4 MCM5 MCM6 MCM7 MCTS1 MDH2 MDN1 ME2 MECP2 MED14 MED16 MED17 MED24 MEN1 METTL17 METTL4 MGA MGMT MIER1 MIF MIPEP MKI67 MLH1 MMAB MMS22L MNAT1 MOB2 MORC2 MORF4L1 MORF4L2 MOV10 MPST MRE11 MRM3 MRPL1 MRPL10 MRPL11 MRPL13 MRPL14 MRPL15 MRPL16 MRPL17 MRPL18 MRPL19 MRPL2 MRPL20 MRPL21 MRPL22 MRPL23 MRPL24 MRPL28 MRPL3 MRPL37 MRPL38 MRPL39 MRPL4 MRPL41 MRPL43 MRPL44 MRPL45 MRPL47 MRPL48 MRPL49 MRPL50 MRPL53 MRPL55 MRPL57 MRPL58 MRPL9 MRPS10 MRPS11 MRPS12 MRPS14 MRPS15 MRPS16 MRPS17 MRPS18A MRPS18B MRPS18C MRPS2 MRPS21 MRPS22 MRPS23 MRPS24 MRPS25 MRPS26 MRPS27 MRPS30 MRPS31 MRPS33 MRPS34 MRPS35 MRPS5 MRPS6 MRPS7 MRPS9 MSH2 MSH3 MTA1 MTERF3 MTHFD1 MTHFD1L MTHFD2 MTIF2 MTMR14 MTPAP MTREX MYBBP1A MYC MYCBP MYEF2 MYF6 MYH14 MYH9 MYO1B MYO1C MYO6 NADK2 NAP1L1 NBN NCBP1 NCBP2 NCBP3 NCKAP1 NCOA5 NDUFA10 NDUFS1 NDUFS2 NDUFS7 NELFA NELFB NELFCD NFIB NFIL3 NFS1 NIPBL NIPSNAP1 NIPSNAP2 NOA1 NOC2L NOL11 NOL9 NOLC1 NONO NOP14 NOP2 NPM1 NPM3 NR2F1 NR2F2 NR2F6 NSDHL NSF NSUN2 NSUN4 NT5DC2 NUBPL NUCLEOLIN NUDT16L1 NUDT19 NUDT21 NUP155 NVL OAT OBSL1 OGDH OGT OPA1 OR4K13 ORC2 ORC3 OTUD4 P3H1 P4HB PA2G4 PABPC4 PABPN1 PAF1 PAICS PARN PARP1 PATZ1 PAXX PBRM1 PCBP1 PCF11 PCGF5 PCGF6 PCID2 PCK2 PCMT1 PCNA PCNP PDCD2L PDCD6 PDGFA PDHA2 PDHB PDHX PDIA3 PDK1 PDK3 PDS5A PDS5B PEF1 PELO PELP1 PFKFB3 PFKP PFN1 PHB1 PHB2 PHF14 PHF3 PHF5A PHF6 PHF8 PIN1 PIP5K1A PITRM1 PKM PLD3 PLOD1 PLRG1 PMPCA PNMA2 PNN PNPO PNPT1 POGZ POLDIP2 POLE3 POLG POLR1A POLR1B POLR1C POLR2A POLR2B POLR2C POLR2D POLR2E POLR2G POLR2H POLR2L POLRMT PPA2 PPHLN1 PPIA PPIB PPIH PPIL4 PPM1A PPM1B PPM1G PPP1CA PPP1CB PPP1CC PPP1R10 PPP1R8 PPP2R1A PPP2R1B PPP6C PPP6R1 PPP6R2 PPP6R3 PPWD1 PRC1 PRDX1 PRDX2 PRDX3 PRDX4 PRDX5 PRDX6 PRKACB PRKAR2A PRKDC PRMT5 PRP4K PRPF19 PRPF3 PRPF31 PRPF4 PRPF40A PRPF6 PRPF8 PRPSAP2 PRRC2A PSIP1 PSMA1 PSMA2 PSMA3 PSMA4 PSMA5 PSMA6 PSMB1 PSMB2 PSMB3 PSMB4 PSMB5 PSMB6 PSMC1 PSMC2 PSMC3 PSMC5 PSMC6 PSMD1 PSMD11 PSMD13 PSMD14 PSMD2 PSMD3 PSMD4 PSMD6 PSMD7 PSMD8 PSME3 PSPC1 PTBP1 PTBP2 PTCD1 PTCD3 PTGES3 PTPN1 PTS PUF60 PURA PUSL1 PWP1 PWP2 PWWP2A RAB7A RACK1 RAD18 RAD21 RAD50 RAE1 RALY RAN RANBP9 RANGAP1 RARS1 RB1 RB1CC1 RBBP4 RBBP5 RBBP7 RBFA RBM12B RBM14 RBM15 RBM17 RBM22 RBM25 RBM28 RBM3 RBM42 RBM45 RBM5 RBM6 RBM8A RBMX RBMXL1 RBPJ RCC1 RCC2 RCL1 RCN2 RCOR1 RCOR3 RECQL RECQL5 REST RFC1 RFC2 RFC3 RFC4 RFC5 RIF1 RING1 RIOK1 RNF2 RNF20 RNF40 RNGTT RNH1 RNMT RNPS1 ROCK1 RPA1 RPL10 RPL10A RPL11 RPL13 RPL14 RPL17 RPL18 RPL18A RPL19 RPL22 RPL23 RPL23A RPL24 RPL27 RPL30 RPL31 RPL34 RPL35 RPL36 RPL37A RPL38 RPL4 RPL5 RPL6 RPL7A RPL8 RPL9 RPLP1 RPN1 RPRD1A RPRD1B RPRD2 RPS11 RPS12 RPS13 RPS14 RPS15 RPS16 RPS18 RPS19 RPS20 RPS21 RPS23 RPS24 RPS25 RPS27L RPS28 RPS3 RPS3A RPS4X RPS5 RPS6 RPS7 RPS8 RPS9 RRM1 RRP12 RRP1B RSF1 RSU1 RTCB RTF1 RTRAF RUVBL1 RUVBL2 S100A8 SAFB SAFB2 SAGE1 SALL1 SAMD1 SAP130 SAP30 SART1 SATB1 SATB2 SCAF1 SCAF8 SCFD1 SCIN SCML2 SCO2 SCRIB SCYL2 SDHA SDHB SEC13 SERPINB12 SET SETD1A SETD2 SF1 SF3A1 SF3A2 SF3A3 SF3B1 SF3B3 SF3B4 SF3B5 SFPQ SGPL1 SHPRH SHROOM3 SIN3A SINHCAF SKA1 SKI SKIC8 SKP1 SLAIN2 SLC1A5 SLC25A3 SLC25A5 SLC3A2 SLC4A1AP SLFN11 SLIRP SLTM SMAD4 SMARCA1 SMARCA2 SMARCA4 SMARCA5 SMARCAD1 SMARCB1 SMARCC1 SMARCC2 SMARCD1 SMARCD2 SMARCE1 SMC1B SMC2 SMC3 SMC4 SMC5 SMC6 SMCHD1 SMIM19 SMN1 SMNDC1 SMO SMU1 SND1 SNRNP200 SNRNP70 SNRPA SNRPA1 SNRPB2 SNRPC SNRPD1 SNRPD2 SNRPD3 SNRPE SNRPF SNRPG SNU13 SNW1 SNX9 SOD2 SON SPIN1 SPINDOC SPTAN1 SPTBN1 SRBD1 SRCAP SRP14 SRP68 SRPK1 SRPRA SRRT SRSF1 SRSF5 SRSF6 SRSF7 SRSF9 SSB SSBP1 SSR4 SSRP1 STAT6 STAU1 STK38 STK38L STRAP STRBP SUDS3 SUGP2 SUMO1 SUPT16H SUPT4H1 SUPT5H SUPT6H SUPV3L1 SUZ12 SYCP1 SYNCRIP TAF15 TAF4 TAF5 TAF6 TARBP1 TARDBP TARS2 TBL3 TCAF1 TCEA1 TCERG1 TCOF1 TCP1 TDRD3 TERF2 TERF2IP TEX10 TFAM TFB1M TFCP2 TFDP1 TFIP11 THNSL1 THOC1 THOC2 THOC3 THOC5 THOC6 THRAP3 TIAL1 TIMELESS TIMM13 TIMM50 TLK2 TMEM109 TMLHE TMPO TNPO1 TOE1 TONSL TOP1 TOP3A TOX4 TP53BP1 TPI1 TPP2 TRAP1 TRIM21 TRIM24 TRIM26 TRIM27 TRIM28 TRIM33 TRIM4 TRIR TRMT10C TRMT1L TRPS1 TRRAP TSFM TSLIG3A TSLIG3B TSPYL2 TST TTC7B TTN TUBAL3 TUFM U2AF1 U2AF2 U2SURP UBA1 UBE4A UBP1 UBQLN1 UBQLN4 UBR5 UCHL5 UGGT1 UPF1 USP10 USP11 USP15 USP39 USP48 USP7 UTP25 UTS2 UVSSA VARS1 VARS2 VDAC1 VDAC2 VDAC3 VEZF1 VIM VIRMA VPS13D VRK1 VWA8 WAPL WARS1 WBP11 WDHD1 WDR18 WDR26 WDR3 WDR33 WDR5 WDR77 WDR82 WHR1 WIZ WRNIP1 XPO1 XRCC1 XRCC5 XRCC6 XRN2 YARS2 YBX1 YEATS4 YLPM1 YTHDC1 YTHDC2 YWHAB YWHAG YWHAH YWHAQ YWHAZ YY1 ZBED4 ZBED5 ZBTB10 ZBTB24 ZBTB33 ZBTB39 ZBTB43 ZBTB7A ZBTB7B ZBTB9 ZC3H11A ZC3H18 ZC3H4 ZC3HAV1 ZCCHC8 ZDBF2 ZFP64 ZFR ZHX1 ZHX2 ZKSCAN8 ZMYM2 ZMYM3 ZMYM4 ZMYND8 ZNF148 ZNF281 ZNF326 ZNF346 ZNF423 ZNF512B ZNF521 ZNF555 ZNF592 ZNF629 ZNF638 ZNF639 ZNF655 ZNF687 ZNF711 ZNF740 ZNF768 ZNF780A ZRANB2 ZW10 ZYX

Column: mmc2.xlsx-Table_S1-ENSG
Caption: Excitingly, several other interesting interactions were detected (Figure 2A; **Table S1**)  Table S1. CSB Proteomics, Related to Figure 2
Genes (1413): AARS2 AASS ABCE1 ABCF2 ACAA2 ACAD11 ACAD9 ACADM ACADSB ACADVL ACAP2 ACAT1 ACIN1 ACO2 ACOT9 ACSL3 ACSL4 ACSS1 ACTL6A ACTN1 ACTN4 ACTR1A ACTR2 ACTR3 ACTR6 ADAR ADD1 ADD3 ADNP AFG2A AFG3L2 AGL AGO2 AGPS AHCY AHNAK AIFM1 AK2 AKAP8 AKAP8L ALDH18A1 ALDH1B1 ALDH1L1 ALDH1L2 ALDH2 ALDH3A2 ALDH4A1 ALDH5A1 ALDH6A1 ALDH7A1 ALDOA ALG13 ALYREF ANAPC1 ANAPC10 ANAPC2 ANAPC4 ANAPC5 ANAPC7 ANKFY1 ANKRD28 ANKRD52 ANXA2 ANXA5 ANXA6 AP1B1 AP2A1 AP2A2 AP2B1 AP2M1 AP2S1 API5 APMAP APOBEC3C AQR ARHGAP42 ARHGEF2 ARID1A ARID1B ARID2 ARID4B ARIH1 ARK2N ARL2 ARPC2 ARRB2 ASCC1 ASCC2 ASCC3 ASH2L ASNSD1 ASPH ATG13 ATP1A1 ATP1B3 ATP2A2 ATP5F1A ATP5F1B ATP5F1C AZGP1 BABAM2 BACC1 BAZ1A BBX BCKDHB BCL11A BCL11B BCLAF1 BCOR BEND3 BEND7 BLM BMS1 BNC2 BRD1 BRD4 BRD7 BRIX1 BRMS1L BSG BTN1A1 BUB3 BUD31 BYSL C1QBP CACYBP CADM1 CALU CAMSAP3 CAND1 CANX CAPN2 CAPRIN1 CAPZA1 CAPZA2 CAPZB CASK CAVIN1 CBX1 CBX3 CBX5 CCAR1 CCAR2 CCDC88B CCDC88C CCNB1 CCNK CCT2 CCT3 CCT4 CCT5 CCT6A CCT7 CCT8 CD2AP CDC16 CDC23 CDC27 CDC45 CDC5L CDC73 CDK1 CDK11A CDK9 CDKN2A CDYL CENPB CENPV CFAP20DC CFL1 CFL2 CHAF1A CHAF1B CHCHD1 CHD1 CHD3 CHD4 CHD8 CHERP CHRAC1 CHTF18 CHTOP CIRBP CIZ1 CKAP5 CKB CLASP2 CLNS1A CLP1 CLPB CLPX CLSPN CLTA CLTC CMAS CMBL CMTR1 CNBP CNNM2 CNOT1 COPA COPB1 COPB2 COPE COPG1 COPRS COPS2 COPS4 COPS5 COPZ1 COQ8A COQ8B CORO1C CPNE1 CPNE3 CPOX CPSF2 CPSF3 CPSF4 CPSF6 CPSF7 CPVL CREB1 CRNKL1 CROCC CS CSDE1 CSE1L CSNK1A1 CSNK2A1 CSNK2A2 CST3 CSTF3 CTBP1 CTBP2 CTCF CTNNA1 CTNNBL1 CTNND1 CTPS1 CTR9 CUL1 CUL2 CUL3 CUL4A CUL4B CUL7 CXXC1 DAP3 DARS1 DARS2 DAZAP1 DBN1 DBT DCAF7 DCD DCLRE1A DCTN1 DDA1 DDB1 DDB2 DDOST DDX1 DDX10 DDX17 DDX20 DDX21 DDX23 DDX24 DDX27 DDX39A DDX41 DDX42 DDX46 DDX47 DDX50 DDX56 DEK DHX15 DHX30 DHX33 DHX36 DHX40 DHX8 DHX9 DIDO1 DLD DLST DMAP1 DNAH5 DNAJA1 DNAJA2 DNAJA3 DNAJB11 DNAJC10 DNAJC8 DNM2 DNMT1 DPF2 DSP DST E2F6 E2F7 EARS2 ECH1 ECHS1 ECI1 EEF1A1 EEF1B2 EEF1D EEF1G EEF2 EFTUD2 EIF2AK2 EIF2S2 EIF3A EIF3B EIF3D EIF3E EIF3F EIF3G EIF3H EIF3I EIF3J EIF3K EIF3L EIF3M EIF4A3 EIF4B EIF4G1 EIF4G2 ELAC2 ELAVL1 ELOA ELOB ELOF1 ELP1 ENO1 EP400 EPB41 EPB41L3 EPRS1 ERAL1 ERCC2 ERCC3 ERCC6 ERCC6L ERCC8 ERH ERP44 ERVMER34-1 ESYT1 ETF1 ETFA ETFB EWSR1 EXOC2 EXOC3 EXOC4 EXOSC10 EXOSC2 EXOSC3 EXOSC7 EXOSC9 FAAP100 FAM120A FAM169A FANCA FANCD2 FANCG FANCI FARP1 FARSB FASN FASTKD4 FASTKD5 FAU FBL FBXL22 FBXW8 FDFT1 FECH FEM1B FEN1 FER FHL1 FIP1L1 FKBP8 FLNB FLNC FOXK1 FOXK2 FUBP1 FUBP3 FUS G3BP1 GADD45GIP1 GANAB GAPDH GARS1 GAS6 GATAD2A GCAT GCN1 GDI2 GEMIN4 GEMIN5 GFM1 GFM2 GGH GLDC GLG1 GLRX5 GLS GLYR1 GMPS GNAS GNL3 GOT2 GPS1 GRB2 GRPEL1 GRSF1 GRWD1 GSR GTF2B GTF2H1 GTF3C1 GTF3C2 GTF3C3 GTF3C4 GTF3C5 GTPBP1 GTPBP10 GTPBP4 GZF1 H1-10 HADH HADHA HADHB HDAC1 HDAC2 HDGFL2 HDHD5 HDLBP HEATR1 HELLS HIC2 HK1 HLTF HMG20A HMGB1 HMGB2 HNRNPA0 HNRNPA2B1 HNRNPA3 HNRNPAB HNRNPC HNRNPCL1 HNRNPD HNRNPDL HNRNPF HNRNPH1 HNRNPH3 HNRNPK HNRNPL HNRNPLL HNRNPM HNRNPR HNRNPU HNRNPUL1 HSD17B12 HSD17B4 HSP90AA1 HSP90AB1 HSP90B1 HSPA4 HSPA4L HSPA5 HSPA6 HSPA8 HSPA9 HSPBP1 HSPD1 HSPE1 HSPH1 HTATSF1 HTRA2 IARS1 IARS2 IBA57 IDH2 IDH3A IDH3B IGF2BP1 IGF2BP2 IGF2BP3 IK ILF2 ILF3 ILKAP IMPDH1 IMPDH2 INTS1 INTS10 INTS11 INTS12 INTS13 INTS14 INTS15 INTS2 INTS4 INTS5 INTS6 INTS7 INTS8 INTS9 IPO4 IPO7 IQGAP1 IQGAP2 IRS4 ISL2 IVNS1ABP IWS1 JAK1 JAKMIP3 JUN JUP KARS1 KATNAL2 KCTD12 KCTD17 KCTD2 KCTD5 KDM1A KHDRBS1 KHDRBS3 KHSRP KIF11 KIF20A KIF22 KIF2A KLHL12 KPNA1 KPNA3 KPNA4 KPNB1 KPRP KRI1 L3MBTL2 LAMA2 LANCL1 LARP7 LARS1 LARS2 LAS1L LDHA LDHB LEO1 LETM1 LGALS3 LGALS3BP LIG3 LIMA1 LLGL1 LMNA LMNB1 LONP1 LRPPRC LRRC47 LRRC59 LRWD1 LUC7L LUC7L2 LUC7L3 LYZ MACROH2A1 MAIP1 MAP1B MAPK6 MARS1 MASTL MAT2A MATN4 MATR3 MAU2 MAX MAZ MBD2 MBD3 MCAT MCM10 MCM2 MCM3 MCM4 MCM5 MCM6 MCM7 MCTS1 MDN1 ME2 MED14 MED16 MED17 MED23 MED24 MEN1 METTL17 METTL4 MGA MGMT MIER1 MIF MIPEP MKI67 MLH1 MMAB MMS22L MNAT1 MOB2 MOGS MORC2 MORF4L1 MORF4L2 MOV10 MPST MRE11 MRM3 MRPL1 MRPL10 MRPL11 MRPL13 MRPL14 MRPL15 MRPL16 MRPL17 MRPL18 MRPL19 MRPL2 MRPL20 MRPL21 MRPL22 MRPL23 MRPL24 MRPL28 MRPL3 MRPL37 MRPL38 MRPL39 MRPL4 MRPL41 MRPL43 MRPL44 MRPL46 MRPL47 MRPL48 MRPL49 MRPL50 MRPL53 MRPL55 MRPL57 MRPL58 MRPL9 MRPS10 MRPS11 MRPS12 MRPS14 MRPS15 MRPS16 MRPS18A MRPS18C MRPS2 MRPS22 MRPS23 MRPS24 MRPS25 MRPS26 MRPS27 MRPS30 MRPS31 MRPS33 MRPS34 MRPS35 MRPS5 MRPS6 MRPS7 MRPS9 MSH2 MSH3 MSH6 MTA1 MTA2 MTA3 MTERF3 MTHFD1 MTHFD1L MTHFD2 MTIF2 MTMR14 MTPAP MTREX MYBBP1A MYC MYCBP MYEF2 MYF6 MYH10 MYH14 MYH9 MYO1B MYO1C MYO1D MYO6 NACA NADK2 NAP1L1 NBN NCBP1 NCBP2 NCBP3 NCKAP1 NCOA5 NDUFA10 NDUFA5 NDUFS1 NDUFS2 NDUFS3 NDUFS7 NELFA NELFB NELFCD NFE2L1 NFIB NFIL3 NFS1 NIPBL NIPSNAP1 NIPSNAP2 NKRF NOA1 NOC2L NOL11 NOL9 NOLC1 NONO NOP14 NOP2 NPM1 NPM3 NR2F1 NR2F2 NR2F6 NSA2 NSF NSUN2 NSUN4 NT5DC2 NTPCR NUBPL NUCLEOLIN NUDT16L1 NUDT19 NUDT21 NUMA1 NUP155 NVL OAT OBSL1 OGDH OGT OPA1 OR4K13 ORC2 ORC3 ORC4 ORC5 OSBPL8 OTUD4 OXCT1 P3H1 P4HB PA2G4 PABPC4 PABPN1 PAF1 PAICS PARN PARP1 PATZ1 PAXX PBRM1 PCBP1 PCF11 PCGF5 PCGF6 PCID2 PCK2 PCMT1 PCNA PCNP PDCD2L PDCD6 PDGFA PDHA1 PDHA2 PDHB PDHX PDIA3 PDIA6 PDK1 PDK3 PDS5A PDS5B PEF1 PELO PELP1 PFKFB3 PFKP PFN1 PHB1 PHF14 PHF3 PHF5A PHF6 PHGDH PI4KA PIN1 PIP4K2A PIP5K1A PITRM1 PKM PLD3 PLK1 PLOD1 PLRG1 PML PMPCA PMPCB PNMA2 PNN PNPO PNPT1 POGZ POLE POLE3 POLG POLQ POLR1A POLR1B POLR1C POLR2A POLR2B POLR2C POLR2D POLR2E POLR2G POLR2H POLR2L POLRMT PPA2 PPHLN1 PPIA PPIB PPIH PPIL4 PPM1A PPM1B PPM1G PPP1CA PPP1CB PPP1CC PPP1R8 PPP2R1A PPP6C PPP6R1 PPP6R2 PPP6R3 PPWD1 PRC1 PRDX1 PRDX2 PRDX3 PRDX4 PRDX5 PRDX6 PRKACB PRKAR2A PRKDC PRMT1 PRMT5 PRP4K PRPF19 PRPF38B PRPF4 PRPF40A PRPF6 PRPF8 PRPSAP2 PRSS3 PSIP1 PSMA3 PSMA4 PSMA5 PSMA6 PSMB1 PSMB2 PSMB4 PSMB5 PSMB6 PSMC1 PSMC2 PSMC3 PSMC5 PSMC6 PSMD1 PSMD11 PSMD13 PSMD14 PSMD2 PSMD3 PSMD4 PSMD6 PSMD7 PSMD8 PSME3 PSPC1 PTBP1 PTBP2 PTBP3 PTCD3 PTGES3 PTPN1 PTPRR PTS PUF60 PURA PUSL1 PWP1 PWP2 PWWP2A PYCR1 PYCR2 QARS1 QPCT RAB7A RACK1 RAD18 RAD21 RAD50 RAE1 RALY RAN RANBP9 RANGAP1 RARS1 RB1 RB1CC1 RBBP4 RBBP5 RBBP7 RBFA RBM10 RBM12B RBM14 RBM14-RBM4 RBM15 RBM17 RBM22 RBM25 RBM28 RBM39 RBM42 RBM45 RBM5 RBM6 RBMX RBMXL1 RBPJ RCC1 RCC2 RCL1 RCN2 RCOR1 RCOR3 RECQL RECQL5 REST RFC1 RFC3 RFC4 RFC5 RIF1 RIOK1 RNF2 RNF20 RNF40 RNGTT RNH1 RNMT RNPS1 ROCK1 RPA1 RPL10 RPL10A RPL11 RPL12 RPL13 RPL13A RPL14 RPL17 RPL18 RPL18A RPL19 RPL22 RPL23 RPL23A RPL24 RPL27 RPL27A RPL29 RPL3 RPL30 RPL31 RPL34 RPL35 RPL36 RPL37A RPL38 RPL39 RPL4 RPL5 RPL6 RPL7 RPL8 RPL9 RPLP0 RPLP1 RPN1 RPRD1A RPRD1B RPS10 RPS11 RPS12 RPS13 RPS14 RPS15 RPS16 RPS19 RPS2 RPS20 RPS21 RPS23 RPS24 RPS26 RPS27 RPS27L RPS28 RPS3 RPS3A RPS4X RPS5 RPS6 RPS7 RPS8 RRM1 RRP12 RRP1B RSF1 RSU1 RTCA RTCB RTF1 RTN4 RTRAF RUVBL1 RUVBL2 S100A8 SAFB SAFB2 SALL1 SAMD1 SAP130 SAP30 SARS2 SART1 SATB1 SATB2 SCAF1 SCAF11 SCAF4 SCAF8 SCFD1 SCIN SCML2 SCYL2 SDHA SDHB SEC13 SERPINB12 SERPINH1 SET SETD1A SETD2 SF1 SF3A1 SF3A2 SF3A3 SF3B1 SF3B2 SF3B3 SF3B5 SFPQ SFSWAP SGPL1 SHMT2 SHPRH SHROOM3 SIGMAR1 SIN3A SINHCAF SKI SKIC8 SKP1 SLAIN2 SLC1A5 SLC25A3 SLC25A5 SLC3A2 SLC4A1AP SLFN11 SLIRP SLTM SMAD4 SMARCA1 SMARCA2 SMARCA4 SMARCA5 SMARCAD1 SMARCB1 SMARCC1 SMARCC2 SMARCD1 SMARCD2 SMARCE1 SMC1B SMC2 SMC3 SMC4 SMC5 SMC6 SMCHD1 SMIM19 SMNDC1 SMO SMU1 SND1 SNRNP200 SNRNP40 SNRNP70 SNRPA SNRPA1 SNRPB2 SNRPC SNRPD1 SNRPD2 SNRPD3 SNRPE SNRPF SNRPG SNU13 SNW1 SNX9 SON SPIN1 SPINDOC SPTAN1 SPTBN1 SRBD1 SRCAP SRP14 SRP68 SRP72 SRP9 SRPK1 SRPRA SRRM2 SRRT SRSF1 SRSF11 SRSF2 SRSF3 SRSF4 SRSF5 SRSF6 SRSF7 SRSF9 SS18 SSB SSRP1 STAG2 STAT6 STAU1 STK38 STK38L STRAP STRBP SUB1 SUCLA2 SUDS3 SUGP1 SUGP2 SUMO1 SUN2 SUPT16H SUPT4H1 SUPT5H SUPT6H SUPV3L1 SUZ12 SVIL SYCP1 SYMPK SYNCRIP TAF4 TAF5 TAF6 TARBP1 TARDBP TARS2 TASOR2 TBL3 TCAF1 TCEA1 TCERG1 TCOF1 TCP1 TDRD3 TERF2 TERF2IP TEX10 TFAM TFB1M TFCP2 TFDP1 TFG TFIP11 THNSL1 THOC1 THOC2 THOC3 THOC5 THOC6 THRAP3 TIAL1 TIMELESS TIMM13 TIMM44 TIMM50 TLK2 TMEM109 TMOD3 TMPO TMX1 TNPO1 TOE1 TONSL TOP1 TOP3A TOX4 TP53 TP53BP1 TPM3 TPP2 TPR TPX2 TRA2A TRA2B TRAP1 TRIM21 TRIM24 TRIM28 TRIM33 TRIM4 TRIR TRMT10C TRMT1L TRPS1 TSFM TSLIG3A TSLIG3B TSPYL1 TST TTC7B TTN TUFM TXN TXNDC5 U2AF1 U2AF2 U2SURP UBA1 UBP1 UBQLN1 UBQLN4 UBR5 UCHL5 UGGT1 UPF1 UQCRFS1 USP10 USP11 USP15 USP39 USP48 USP7 UTP25 UTS2 UVSSA VARS2 VCP VDAC1 VDAC2 VDAC3 VEZF1 VIM VIRMA VPS13D VPS35 VRK1 VWA8 WAPL WARS1 WBP11 WDHD1 WDR11 WDR18 WDR26 WDR3 WDR33 WDR36 WDR5 WDR77 WDR82 WIZ WRNIP1 XAB2 XPO1 XRCC1 XRCC5 XRCC6 XRN2 YARS2 YBX1 YEATS4 YTHDC1 YTHDC2 YWHAB YWHAE YWHAG YWHAH YWHAQ YWHAZ YY1 ZBED4 ZBED5 ZBTB10 ZBTB2 ZBTB24 ZBTB39 ZBTB43 ZBTB48 ZBTB7A ZBTB7B ZC3H11A ZC3H18 ZC3H4 ZC3HAV1 ZCCHC8 ZDBF2 ZEB2 ZFP64 ZFR ZHX1 ZHX2 ZKSCAN8 ZMYM2 ZMYM3 ZMYM4 ZMYND8 ZNF148 ZNF207 ZNF281 ZNF296 ZNF326 ZNF346 ZNF423 ZNF512B ZNF521 ZNF555 ZNF592 ZNF629 ZNF638 ZNF639 ZNF655 ZNF687 ZNF711 ZNF740 ZNF768 ZNF780A ZRANB2 ZW10 ZYX

Column: mmc7.xlsx-Table_S6B-gene_name
Caption: We also recorded the UV-induced phosphoproteome (Figure 3C; **Table S6**)  Table S6. Phosphoproteomics, Related to Figures 3
Genes (299): AASDHPPT ABI1 ABLIM1 ACD ACIN1 ACTN1 ACTR8 ADIG ADRM1 AFDN AFF4 AGFG1 AKAP12 AMPD2 ANK3 ANKRD27 APBA2 APC ARHGAP21 ARHGEF11 ARHGEF12 ARHGEF2 ARHGEF26 ATAD2 ATAD5 ATE1 ATP11C ATP13A1 ATP5F1B ATRX ATXN2L BAG1 BATF3 BCLAF1 BLTP3A BRCA1 C2CD2L C2CD5 CACNB2 CANX CAST CCAR2 CCDC82 CCDC88A CCT3 CENPF CEP170 CEP170B CEP72 CGN CHCHD3 CHD1L CIC CLASP1 CLASP2 CLSPN CNOT12 COPS3 CPSF1 CSTF2 CTBP2 CTNNB1 CTTN DBN1 DBNL DCK DDX17 DDX47 DHX40 DLGAP5 DNM1L DOCK7 DVL3 DYNC1I2 EDC4 ELAVL1 ENSA EP400 EPB41L2 EPB41L3 EPN2 EPS15L1 ERC1 ESCO1 EYA3 EYA4 FAM53C FANCD2 FARSA FKBP15 FKBP5 FMN2 FNBP1L GAB1 GLCCI1 GPATCH8 GPRC5A GPS1 GTF2B GTF3C1 H2AX HID1 HIVEP1 HMGA1 HMGN4 HNRNPLL HOXB6 HP1BP3 HTATSF1 HUWE1 ICE1 INPP5E IRS2 ITPRID2 JCAD JMJD1C KAT6A KAT7 KCTD12 KHSRP KIF23 KRI1 LASP1 LIG1 LIMA1 LPCAT4 LRRC41 LRRFIP1 MAF1 MAGED2 MAP1B MAP7D1 MAPK14 MAPRE1 MARCKSL1 MATR3 MCM2 MCM6 METTL3 MIDEAS MRPS27 MTA1 MTMR7 MYBBP1A NASP NBN NDRG3 NEXN NIPBL NKAP NPM3 NRARP NSMCE3 NSUN2 NUCB1 NUCKS1 NUDCD3 NUDT5 NUFIP2 NUMA1 NUP107 OSBPL11 OSBPL8 OXSR1 PABIR2 PABPN1 PAFAH1B2 PCBP1 PCDH7 PDCD11 PDLIM5 PEAK1 PELP1 PEX1 PHACTR2 PHACTR4 PHAX PHF14 PJA2 PKP4 PLEKHG3 PNN POLR3E POP1 POU2F1 PPFIBP1 PPIG PPIL1 PPM1G PPP1R7 PPP2R5D PRKCA PRKD1 PRKDC PRPF38B PRR14L PSMD4 PTPN1 RAB3IP RAD50 RAD51AP1 RALGAPA1 RALY RASA3 RCOR1 RFC1 RIF1 RMDN3 RNF20 RPRD2 RPTOR SAE1 SASH1 SCAF11 SCYL3 SF3B2 SFSWAP SIRAL1 SLBP SLC3A2 SLC4A1AP SLK SMC1A SMC3 SMCR8 SMG5 SMG9 SNAP23 SNRNP27 SP1 SPAG9 SPEN SPTBN1 SRCAP SRRM1 SRRM2 SRSF12 STAU1 STING1 SUPT20H TACC1 TAOK3 TBC1D1 TBC1D15 TBC1D22A TBC1D30 TBCB TCEA1 TCEAL3 TCOF1 TENT4B THRAP3 TICRR TIPIN TIPRL TMEM163 TMPO TNIK TOP1 TOP2B TP53BP1 TP53I11 TPR TRAFD1 TRIM24 TRMT2A TRRAP TSC2 TTC1 TTC28 TXLNG UBE2C UBE3A UBE4B UBR5 UBXN4 UBXN7 UGP2 UIMC1 UPF1 USP1 USP20 USP28 UTP14A UTP3 VPS35 WDR26 WDR44 WDR7 ZC3HAV1 ZC3HC1 ZFPM1 ZMYM4 ZNF239 ZNF281 ZNF318 ZNF470 ZNF711 ZNF774
